Paper: PMC11130340
Source: Rummagene, which extracts columns of genes from supplementary tables. Genes are given as human symbols even where the study used another organism, and not in the table's order.

Column: 41598_2024_61926_MOESM1_ESM.pdf-0-displayName
Genes (21): CSF3R, TUBB1, GRB2, PTX3, CSF2, CFD, NKIRAS1, MAP3K8, GCG, CXCL10, GNA12, KCNA5, GDF2, CSF3, COX5B, MAPK14, UBQLN1, MSTN, CS, GCH1, ELOVL6

Column: 41598_2024_61926_MOESM1_ESM.pdf-1-GHRL
Genes (32): CRYAB, LGALS9, TLN1, NTRK1, SOCS3, ELANE, LGALS3, TLE4, JAK2, GCLC, CYBB, LDHB, RAB12, GPX4, NOX4, LEP, GYG1, ELAVL1, DCN, TBX4, CIAO1, DDX5, JUNB, TLR4, FBXO2, ACE, GBP2, RHOU, E2F4, ADIPOQ, GATM, CRP

Column: 41598_2024_61926_MOESM1_ESM.pdf-2-GPR21
Genes (32): ACVRL1, GSTM4, GSTP1, TP53, DUSP6, FBXO6, GSTM3, GSN, SCNM1, GSK3B, CTTNBP2, FAM241A, GSTM1, GK, GSTM2, TPM4, CCR10, H4C15, DTX1, DLAT, DUSP1, MAPRE1, TXNRD1, EIF2AK3, DLG1, AGT, RALBP1, PRDX6, GSTA1, AGTR1, LSM3, VAPA

Column: 41598_2024_61926_MOESM1_ESM.pdf-3-TFRC
Genes (32): CBLN4, EGR2, ARHGDIB, H2BC6, EGF, EGFR, ACTG1, LRRK2, UQCRFS1, TERF1, ADRB2, IFNL3, GRK2, H2BC7, KAT8, CXCL2, PDE4DIP, TNNT2, ACTA2, ACTB, KLF4, CES3, ADRB3, TNS2, TNNI3, ACTA1, PDIA3, TNFRSF1A, XDH, TLE5, H2BC4, DNM1L

Column: 41598_2024_61926_MOESM1_ESM.pdf-4-PAK2
Genes (32): FEZ2, RPL17, ACE2, ISG15, TPRA1, HDAC4, CUL3, SMAD1, SMAD9, ACACA, ADRA2C, ADRB1, TSPAN11, NRIP1, TMEFF1, EDNRB, PIK3CG, RYR2, UCP1, UGCG, SMAD2, GDF15, TMPO, RHOC, PDPK1, BAG3, SMAD4, PAPPA, SERPINE1, DPP4, ACLY, TNF

Column: 41598_2024_61926_MOESM1_ESM.pdf-5-AREG
Genes (32): NUP43, HIF1A, HK1, MDM2, PEBP1, P4HB, EDN1, ATP2A2, RXRG, ATP1A3, EDNRA, RGCC, PDK4, HIVEP2, HK2, CCND1, CX3CL1, TUBA1C, APP, ATP2A1, CCL2, UBE2I, DNMT3L, VWF, PDHA1, AQP1, BHLHE40, RTN1, CCL3, NRG1, ATP1A1, PDHB

Column: 41598_2024_61926_MOESM1_ESM.pdf-6-RLN3
Genes (32): CBLN2, SHC1, MAPK8, ALB, EZR, ZFP36, CCT3, APOC1, PPIB, PPM1B, CCL4, ALDOA, SGTA, SPR, PDE4B, MIDEAS, PGM1, VCL, VCP, PPP1CA, TCTN2, HGF, SQSTM1, APLP2, SIAH1, UBA52, SLC25A11, VIM, HDAC1, SERPINC1, MC4R, SNAP23

Column: 41598_2024_61926_MOESM1_ESM.pdf-7-TMEM17
Genes (32): XPO1, PCK1, SLC8A1, YWHAG, PCNA, ID3, CCT8, SPARC, MAS1, VCAM1, AK1, SLC9A1, KSR1, YWHAZ, YWHAE, PPARG, AKT1, AVPR2, YWHAB, MAPK3, RAB7A, RXFP3, CLEC10A, MVP, VEGFA, HMGCS2, PRKAR2B, HMOX1, PPAT, AVP, SIRT1, APCS

Column: 41598_2024_61926_MOESM1_ESM.pdf-8-FASN
Genes (32): BMPR1B, PRKCE, PSMB5, PSMB1, KITLG, CCND2, LMNA, SOD1, CUL7, HMGB1, SOD3, MX1, BMPR2, EIF2AK4, HSD17B10, RETN, MEP1A, BTRC, PFKM, PFKFB3, SELP, SOD2, HADHA, NR4A1, STAT5A, PLAT, PITPNB, ID1, TOMM20, BNIP3L, NXF1, MSN

Column: 41598_2024_61926_MOESM1_ESM.pdf-9-FABP5
Genes (32): ALDH6A1, IGF1, BMAL1, CDH1, TENT5A, RXFP4, STAT3, ADM2, PLA2G2A, PTPRA, HLA-E, BMP1, ARRB1, PON1, G3BP1, EPHX2, EZH2, MEOX2, SELE, SOX17, SLC6A6, POMC, TAP1, HDAC5, OPTN, HTR2B, CTSC, TMEM216, ICAM1, TUBA1A, PPP3R1, IGFBP7

Column: 41598_2024_61926_MOESM1_ESM.pdf-10-ENSA
Genes (32): FGF2, CAV1, RAC1, FHL2, NOX1, SRPK2, IGFBP3, CD81, CDC20, NPTN, ELN, CEBPD, ENO1, FGF1, ACOT2, CDK1, PPP2CA, TMED2, MMP9, F3, CDC5L, IL10RB, ENG, IFNGR1, CAV3, IFNG, TRIM25, CKM, NUCLEOLIN, CRK, NR3C2, F2RL1

Column: 41598_2024_61926_MOESM1_ESM.pdf-11-SNW1
Genes (32): ITGB1, ITGB3, NFE2L2, C1QA, CBLN3, NFKB1, IL1B, SYK, PRL, RAB5A, CAT, HSPD1, IL6ST, PTH1R, PTGS2, CD38, PPP1R1A, GAPDH, CAPZB, C1QB, PDLIM5, CIDEA, PTGS1, EIF2A, CPT1B, CKB, YWHAQ, CIRBP, HSPA8, CDH13, NFKBIA, IL6

Column: 41598_2024_61926_MOESM1_ESM.pdf-12-HSPA9
Genes (32): SULT1A1, PTGIR, CCN2, HSPA5, IL22RA1, CANX, HSPA1A, NPPA, BAG6, MAP2K7, GABARAPL1, CAMK2D, PTH, RAB7B, NPPB, CTNNB1, KDR, NPM1, NOP56, CD36, IRF1, RSAD2, HSPB1, NPR1, ATP13A3, NFATC1, FOS, REN, PTEN, ZEB1, HSPA2, IL1A

Column: 41598_2024_61926_MOESM1_ESM.pdf-13-PYGB
Genes (27): CD4, A2M, CALR, RBP4, CD9, NOS1, PPARGC1A, CALM1, NOS2, GNB2, UCN2, NEDD4, KCNK3, KCNJ8, INS, CST6, MYC, CDH2, NOS3, RAB1B, FBLN5, PEX5, OLR1, GHR, UBQLN4, CCR5, VCAN

Column: 41598_2024_61926_MOESM1_ESM.pdf-16-NR1H3
Genes (32): GLRA1, SREBF2, NR1H2, CDC25A, RORC, CHRM2, PTGER2, CYP19A1, PTPN6, HSD11B1, CES2, CYP2C19, ACHE, SERPINA6, PPARD, RORA, VDR, SHBG, PTPN1, SLC6A2, ESR1, PTGER1, SLC6A4, ESR2, BCHE, SQLE, DHCR7, CYP17A1, G6PD, NR1I3, NPC1L1, AR

Column: 41598_2024_61926_MOESM1_ESM.pdf-17-NR3C1
Genes (30): SERPINA6, PRKCD, NOS2, BCHE, RORA, CYP2C19, HMGCR, ESR1, CYP51A1, SHBG, KCNK2, SREBF2, NPC1L1, SLC6A2, TBXAS1, GCGR, NR1I3, G6PD, RORC, ESR2, CHRM2, HSD11B2, NR1H3, PTPN1, PTPN2, SLC6A4, CYP19A1, CYP17A1, AR, POLB

Column: 41598_2024_61926_MOESM1_ESM.pdf-18-ACHE
Genes (31): HSP90AA1, FGF2, HSD11B2, CDC25A, CDC25B, STAT3, HPSE, SHH, VDR, CES2, PTGER1, FDFT1, SQLE, ATP1A1, NR1H2, PTPN6, UGT2B7, VEGFA, NOS2, IL2, GLRA1, NR3C1, APH1B, HSD11B1, FGF1, PTGER2, PPARD, POLB, PTAFR, DHCR7, DRD2

Column: 41598_2024_61926_MOESM1_ESM.pdf-19-BCL2L1
Genes (24): SYK, BCL2L1, HPSE, FGF2, ADORA1, HSP90AA1, CES2, LGALS8, TACR2, CES1, S1PR1, HSD11B2, HSD11B1, STAT3, LGALS3, FGF1, APH1B, RORC, ATP1A1, CDK1, VEGFA, LGALS4, PTAFR, IL2

Column: 41598_2024_61926_MOESM1_ESM.pdf-20-VEGFA
Genes (31): APH1B, ATP1A1, PTPN1, HSP90AA1, RPS6KA1, RET, ROCK1, MAPKAPK2, MAPK1, LGALS8, FGF1, HSD11B2, EZR, BCL2L1, CES1, HPSE, RPS6KA3, FGF2, ERN1, HSD11B1, ALOX15, LGALS4, AR, LGALS3, ESRRA, RORC, DAO, ESRRB, CSNK1G1, CES2, CDK1

Column: 41598_2024_61926_MOESM1_ESM.pdf-21-GRM4
Genes (31): ALPG, WEE1, F3, LCK, MTOR, DYRK1B, PLAA, VEGFA, CHEK1, KDR, RAF1, DGAT1, HSD17B2, ABL1, GRK2, PIK3CD, TUBB1, ALOX12, HSD17B3, TRPM8, PGF, PIK3CB, PIK3CA, CLK1, PIK3CG, TUBB3, HDAC4, HDAC2, CHEK2, JAK3, TTR

Column: 41598_2024_61926_MOESM1_ESM.pdf-22-LNPEP
Genes (32): PIM3, EPHB4, HDAC5, MMP8, NOX4, SRC, ABCB1, IMPDH1, ADAM17, CA14, ADORA2B, HDAC7, BRAF, CDK2, PIM2, PRKDC, FLT3, IMPDH2, ADCY5, GUSB, HCK, XDH, AKR1B1, TBK1, PI4KB, CXCR1, MAP3K8, TYMS, PARP1, COMT, MIF, TYR

Column: 41598_2024_61926_MOESM1_ESM.pdf-23-CA2
Genes (30): AHR, ALOX12, CA7, MMP9, ABCB1, SYK, CYP1B1, DAPK1, ABCG2, ALOX5, ESR2, ADORA2A, SLC22A12, ARG1, MAOA, CA4, MMP2, ADORA1, HSD17B1, GSK3B, MPG, ESRRA, ABCC1, ACHE, CA12, HSD17B2, ALOX15, GPR35, GLO1, PTPRS

Column: 41598_2024_61926_MOESM1_ESM.pdf-24-TTR
Genes (32): IGF1R, CDK1, KDR, CYP19A1, MMP13, AURKB, CSNK2A1, PYGL, AKR1B10, CDK6, SRC, TNKS2, DRD4, PIM1, MMP3, EGFR, CA3, PLK1, CA9, CA6, MPO, CDK2, CA14, PTK2, AVPR2, PKN1, PIK3R1, TNKS, NEK2, MET, F2, CA1

Column: 41598_2024_61926_MOESM1_ESM.pdf-25-CXCR1
Genes (32): SLC6A4, HTR2A, TERT, AKR1C1, PARP1, AMY1A, PLA2G1B, ESR1, OPRK1, AXL, AKR1C4, CD38, ALK, NUAK1, NEK6, PFKFB3, MAPT, GRK6, AKT1, CA13, AKR1C3, CA5A, PTGS2, CFTR, MMP12, DRD4, AKR1C2, BACE1, TOP1, CAMK2B, AKR1A1, APP

Column: 41598_2024_61926_MOESM1_ESM.pdf-26-OPRM1
Genes (29): SLC6A2, ACACB, ADRA1D, ADRA1B, MC4R, DPP4, PRCP, CAPN1, CTSB, DRD2, CCR3, SLC6A3, F2, OPRD1, CCR5, THRB, EPHX2, HSD11B1, TACR1, EGFR, EP300, DRD3, P2RX7, ADRA1A, F10, KCNH2, MMP8, PSMB5, SIGMAR1

Column: 41598_2024_61926_MOESM1_ESM.pdf-27-CHRM2
Genes (32): BAZ2A, PRKDC, ADORA1, AVPR1A, PDE9A, JAK1, CTSK, ABCG2, CCR1, HSP90AA1, UTS2R, BAZ2B, CECR2, L3MBTL3, PDE10A, JAK2, MLYCD, F7, AURKB, CRHR1, CHRM3, NTRK1, PRKCQ, CTSS, CYP11B2, KDR, MAPK14, GPBAR1, JAK3, SYK, AURKA, TRPV3

Column: 41598_2024_61926_MOESM1_ESM.pdf-28-L3MBTL1
Genes (30): SLC6A9, ALK, MAPK10, PDE2A, PIK3CA, MET, YES1, H1-0, TNKS, PDE5A, IMPDH2, BRAF, PARP4, PARP3, CALCRL, PLA2G2A, NTRK2, PDE4D, IGF1R, CHRM4, FLT3, BACE1, CREBBP, RAF1, ABCC1, MTOR, PAK4, PDE4C, CHRM1, REN

Column: 41598_2024_61926_MOESM1_ESM.pdf-29-BDKRB1
Genes (31): OPRD1, ADRA1B, AURKB, SYK, ADORA2A, PIK3CB, NOX4, AURKA, CDK9, PDE5A, ADRA1D, CTSD, FGFR1, BIRC2, CASP1, CNR2, ABCC1, CFD, GHSR, GSK3B, OPRM1, ADRA1A, UGCG, KDR, PDE11A, ADORA1, ACHE, XIAP, APH1B, CASP8, TACR2

Column: 41598_2024_61926_MOESM1_ESM.pdf-30-EGFR
Genes (32): F2, GSK3A, DRD2, ERBB2, ADRA2A, ADRA2C, HRH4, MDM2, NOS2, HTR2C, ADRA2B, IGF1R, KIF11, SLC6A4, HSP90AA1, MCHR1, CACNA2D1, TACR1, HRH3, CHRM3, PRKDC, CCR3, CTSE, F10, SRC, BRD4, HTR2A, RPS6KB1, PDE10A, PLAT, BACE2, HTR4

Column: 41598_2024_61926_MOESM1_ESM.pdf-31-Unnamed_1
Genes (30): PDE8B, CHRM2, TYK2, JAK3, SCN9A, PLAU, PRKCG, PDE9A, DRD4, MAP3K12, PARP1, PIK3CD, CHEK1, JAK1, ADRB1, ADRB2, ELANE, PRKCE, ATAD2, PRKCA, HTR1D, ADRB3, PRKCQ, JAK2, PDPK1, PRKCB, PRKCD, HTR6, FLT3, DRD3

Column: 41598_2024_61926_MOESM1_ESM.pdf-32-AKR1C2
Genes (32): AKR1C3, PTGER2, CA12, PTPN1, TOP1, ALOX5, PTGS2, FOLH1, PPARA, FABP4, AKR1C1, POLB, CYP26B1, CTSL, FABP3, CA9, CA1, TERT, FABP1, CTSV, MPO, CA2, TTR, PPARD, CNR1, PTGS1, FFAR1, FABP5, SCD, FAAH, PPARG, PTGES

Column: 41598_2024_61926_MOESM1_ESM.pdf-33-CYP26A1
Genes (32): PTGDR2, ESR2, RARB, PTGES2, PTPN1, RXRG, TBXAS1, RXRB, ALOX15, HSD11B2, LTB4R, NR1H3, PTGER1, ENPP2, SLC22A12, GLRA1, PRKCH, PTGER4, RARA, AKR1B10, ALOX12, NR3C1, PTGIR, CDC25A, HMGCR, FABP2, PTPN11, CES2, PTPN2, RXRA, RARG, HSD11B1

Column: 41598_2024_61926_MOESM1_ESM.pdf-34-GRM2
Genes (30): KDM5C, PLA2G10, AGTR1, NOS2, CNR2, GYS1, KDM2A, TRPM8, ACE, LDHA, HNF4A, PLA2G4A, MMP3, MMP8, DAGLB, ALOX5AP, FFAR4, OXER1, SLC16A1, NR0B2, RBP4, ESR1, DAGLA, PTPN6, TRPV1, GCG, PDE4A, MMP13, APH1B, TRPA1

Column: 41598_2024_61926_MOESM1_ESM.pdf-35-RORC
Genes (30): EDNRA, CA13, CMA1, CA6, BMP1, CA5A, SOAT1, DHODH, PDE4B, CA3, CA7, F2R, ACHE, CA2, AR, SOAT2, CA4, CA12, CTSG, NFKB1, MDM2, PDE4D, CA1, CA9, PDE10A, CA14, CCKBR, CA5B, PSEN1, MAOA

Column: 41598_2024_61926_MOESM1_ESM.pdf-36-ADORA1
Genes (30): PTAFR, NR3C1, AGPAT2, MAPK9, HSP90B1, AR, PIK3CA, IL2, STAT3, APH1B, TRAP1, MET, CRHR1, ALK, PDE8B, ALPL, CDK1, BCL2L1, MAPK10, MAPK14, ESR1, PRF1, MMP9, CDK2, MTOR, ESR2, SIRT2, HSP90AA1, CTSL, MAPK8

Column: 41598_2024_61926_MOESM1_ESM.pdf-37-MCHR1
Genes (31): MAOA, PTGES, HDAC6, CCR1, ADORA3, CSNK2A2, PIK3CB, IRAK4, SLC5A2, TYMS, TRPV4, ADORA1, REN, SYK, HSD11B1, HTR1A, RASGRP3, SIGMAR1, PIM1, ATP1A1, CDK2, CSNK2A1, HDAC1, PDE6A, PIK3CG, PIM2, PGK1, SCD, MAPK1, EGFR, PDE5A

Column: 41598_2024_61926_MOESM1_ESM.pdf-38-PDPK1
Genes (32): NTRK1, SLC6A4, AGTR1, JAK1, S1PR1, AKR1B1, MAP2K1, CNR1, GAK, PPARG, SLC8A1, SLC6A3, ABCB11, CHEK2, S1PR3, F10, HDAC3, LIMK2, UPP1, AURKA, SGK1, AURKB, JAK3, VEGFA, TBXAS1, CASP1, NR4A2, SLC5A1, SMO, MAOB, MAPK8, CYP2C9

Column: 41598_2024_61926_MOESM1_ESM.pdf-39-FGF1
Genes (29): BCHE, FGF2, HRH2, P2RX3, DYRK1A, PTGER1, HTR2A, CLK2, EPHB4, HTR6, SLC6A4, CLK4, TACR1, ADORA2A, TACR3, MKNK2, HTR2C, RORC, P2RX7, SLC6A3, BCL2A1, GYS1, PDE11A, AKT1, HTR2B, CDC25B, ADRB3, GRM2, DYRK3

Column: 41598_2024_61926_MOESM1_ESM.pdf-40-ADORA3
Genes (32): LCK, NR3C1, ADRA2A, ADORA1, MAPK14, NPY5R, HSD11B2, ADRA2B, OXTR, KDR, CDK1, EGFR, TAAR1, CRHR1, ADRA2C, CDC25A, PFKFB3, IDH1, PIM1, AR, CNR1, FAAH, FLT1, ERBB2, PDE10A, GPR55, ABCC1, CTRB1, PDE5A, METAP1, HSD11B1, PPP1CA

Column: 41598_2024_61926_MOESM1_ESM.pdf-41-TSPO
Genes (24): ELANE, DYRK2, AVPR2, QPCT, ALK, VCP, LIPE, PDGFRB, HCRTR2, NR1H3, APH1B, HCRTR1, PTAFR, EPHX1, MDM2, RET, FGFR1, EPHX2, APP, NR1H4, P2RY1, ADORA2B, CHRM3, TRPV1

Column: 41598_2024_61926_MOESM1_ESM.pdf-42-NR1H2
Genes (28): CTSB, RORB, HTR1A, PDE2A, HDAC6, FKBP1A, LTB4R, TYMS, PTGDR2, PDE10A, ROS1, PDE7A, KDR, JAK2, HDAC1, TLR4, AURKA, RORA, NTRK1, CDK1, HRH3, MGLL, LIMK2, EGFR, HRH1, P2RX3, RORC, CDK2

Column: 41598_2024_61926_MOESM1_ESM.pdf-43-PDE5A
Genes (30): KLK5, MAPK8, CTSD, PIM2, MTOR, JAK3, GPR139, ABL1, ABCC9, OPRM1, MET, HTR2C, PIM3, PTGS2, HTR2B, PRKCB, APH1B, MAP2K1, LRRK2, CFD, PIK3CA, GSK3B, PIM1, IGF1R, BRPF1, NPY5R, OPRL1, DYRK1A, F2, MAPK14

Column: 41598_2024_61926_MOESM1_ESM.pdf-44-OPRK1
Genes (28): PIK3CG, PSEN1, SCN9A, FLT3, CA9, CCR1, CRHR1, TACR1, MERTK, TGFBR1, HDAC4, GCK, CA1, PARP1, CCKBR, MAPK1, RPS6KA2, PDE4B, ERBB2, HMGCR, AR, TNF, AURKA, MAPK11, MAP3K20, CCKAR, TGFBR2, MAPK10

Column: 41598_2024_61926_MOESM1_ESM.pdf-45-PDE4D
Genes (30): ALK, INSR, HSD11B2, TUBB1, ADAM17, CCR1, ADORA2A, MKNK2, HCRTR2, CYP19A1, MDM4, NOS2, SHH, CNR1, HCRTR1, SLC6A2, SYK, S1PR3, GRM1, TK1, ADORA3, F9, MDM2, RET, APP, ADORA1, CNR2, CXCR2, CHEK1, CYP51A1

Column: 41598_2024_61926_MOESM1_ESM.pdf-46-S1PR1
Genes (32): MAPK14, F10, CHRM1, LSS, RORC, KDR, PTGES, PIK3CB, NR1I2, KCNH2, IL6ST, PTGS2, HCRTR1, MTNR1A, NR3C1, TBXA2R, MAPK8, CRHR1, RASGRP3, HCRTR2, AVPR1A, CHRM2, LIMK2, MET, SLC6A3, RORA, PFKFB3, BACE1, MTNR1B, TACR2, AKR1C3, DRD2

Column: 41598_2024_61926_MOESM1_ESM.pdf-47-TRPV1
Genes (29): GRM2, ALOX5AP, ACKR3, PDE3B, PGGT1B, CDK2, PTGS1, GRIA2, MET, HMGCR, PDE3A, PIK3C3, PDE4B, MAPK1, OPRL1, DYRK1B, PIK3CD, PIK3CA, PDE10A, HPGDS, CCR2, PDE2A, PIK3CG, DYRK1A, FAAH, DYRK2, PI4KB, SLC10A2, PYGL

Column: 41598_2024_61926_MOESM1_ESM.pdf-48-CLK4
Genes (30): PDE2A, PDGFRA, FLT1, EPHB4, CTSL, QPCT, CASP7, CLK1, CYP17A1, FLT3, GRK5, FLT4, PLK4, CDC25B, PDGFRB, TGFBR1, TEK, PDE4B, GRK3, CDC25A, TAAR1, IGF1R, PTK2, AURKA, CASP9, GRK2, LRRK2, CASP3, CASP2, RAF1

Column: 41598_2024_61926_MOESM1_ESM.pdf-49-ROCK2
Genes (30): NTRK1, APH1B, CYP11B1, JAK1, PLK1, PORCN, GSK3A, TNNI3K, TSPO, IRAK4, PDE4C, HRH3, ADORA3, GRIA1, QTRT1, JAK3, BRAF, ASAH1, NPY5R, SCD, MDM2, NR3C2, PRKCA, HSP90AB1, PDE4A, PIK3CA, DRD1, JAK2, PDE11A, MAPK10

Column: 41598_2024_61926_MOESM1_ESM.pdf-50-MTNR1B
Genes (28): PIM2, MAPKAPK2, PARP1, P2RX7, S1PR3, CDC7, RPS6KA3, STAT3, PIM1, ADRA1D, PTK2B, PIM3, MAPK8, CTSB, CSNK1D, HTR2A, TYK2, CSNK1A1, CLK2, SYK, CHUK, TTK, PI4KB, IL2, SLC9A1, PPIA, SIRT2, HTR2C

Column: 41598_2024_61926_MOESM1_ESM.pdf-51-S1PR1
Genes (31): ADORA2B, APH1B, FLT1, PTAFR, STAT3, PPP2CA, MET, ALDH2, ADORA1, FGF1, S1PR5, HSD11B2, PPM1B, VEGFA, PPP1CC, PPP2R5A, S1PR4, MAOA, ATP1A1, PFKFB3, HPSE, CDC25B, ADORA3, F2, HSP90AA1, VCP, MAPK14, ALOX5, FGF2, PTPN1, RBP4

Column: 41598_2024_61926_MOESM1_ESM.pdf-52-ADORA1
Genes (32): GABRA5, UGCG, ADRB2, ADORA3, SF3B3, ADRB1, MMP1, TACR2, PRF1, ADRB3, GBA2, MAPK11, FCER2, SIRT2, MAP2K1, SLC5A1, MAPK14, EIF4A1, PIK3CG, MAPK8, SLC5A2, S1PR1, MMP9, ADORA2A, LRRK2, ADK, F7, EGFR, PTPN1, FKBP1A, S1PR3, MTOR

Column: 41598_2024_61926_MOESM1_ESM.pdf-53-AGTR2
Genes (31): CHEK1, CYP19A1, ADRA1D, TRHR, PARP2, PDE6A, HTR1A, MMP2, HTR7, DRD1, PIM1, SLC6A3, MAPK8, ADRA1B, MMP8, MKNK2, JAK1, DRD3, JAK2, CDC7, TTK, PDE5A, JAK3, CHRM4, SIGMAR1, DRD4, F3, MMP13, PIM3, ADRA1A, DRD2

Column: 41598_2024_61926_MOESM1_ESM.pdf-54-CCNE1_CDK2
Genes (29): STAT3, PIK3CA, RORC, HSP90AA1, PIK3CB, DUSP3, FGF2, PTAFR, NEK1, BCL2L1, PTGS2, ERN1, HSD11B2, VEGFA, APH1B, PIK3CD, LGALS8, LGALS4, APP, HPSE, FGF1, ATP1A1, IL2, PDPK1, HSD11B1, CDK1, DRD5, LRRK2, TYMS

Column: 41598_2024_61926_MOESM1_ESM.pdf-55-VEGFA
Genes (17): PTAFR, HSD11B1, APH1B, LGALS8, BCL2L1, LGALS3, RORC, IL2, FGF2, FGF1, HPSE, HSP90AA1, CDK1, HSD11B2, STAT3, LGALS4, VEGFA

Column: 41598_2024_61926_MOESM1_ESM.pdf-57-Unnamed_0
Genes (13): RORA, SHBG, ACHE, CHRM2, BCHE, RORC, SLC6A2, SLC6A4, ESR2, PTPN1, CYP19A1, ESR1, SREBF2

Column: 41598_2024_61926_MOESM1_ESM.pdf-57-Unnamed_1
Genes (13): PARP1, TUBB1, LNPEP, PIK3CG, PGF, JAK3, RAF1, ABL1, LCK, PIK3CA, F3, CDK2, TUBB3

Column: 41598_2024_61926_MOESM1_ESM.pdf-57-Unnamed_2
Genes (13): APP, BACE1, MMP12, CD38, AKR1C1, AKR1A1, AXL, NUAK1, AKR1C3, AKR1C2, AKR1C4, CA13, CA5A

Column: 41598_2024_61926_MOESM1_ESM.pdf-57-Unnamed_3
Genes (14): UGCG, CDK9, CASP8, CFD, BIRC2, HTR4, CTSD, KIF11, ERBB2, HRH3, CASP1, CNR2, XIAP, PDE11A

Column: 41598_2024_61926_MOESM1_ESM.pdf-57-Unnamed_4
Genes (14): EDNRA, DHODH, PSEN1, CTSG, CMA1, PDE4B, PLA2G10, BMP1, TRPV1, SOAT2, SOAT1, CCKBR, KDM5C, KDM2A

Column: 41598_2024_61926_MOESM1_ESM.pdf-57-CDK2_CCNE1
Genes (10): BRPF1, ROS1, GCK, TNF, OPRL1, ABCC9, KLK5, LRRK2, MERTK, GPR139

Column: 41598_2024_61926_MOESM1_ESM.pdf-57-PSENEN_NCSTN_APH1A_PSEN1_APH1B
Genes (14): HPSE, VEGFA, TACR2, FGF2, ADORA1, SYK, FGF1, S1PR1, CDK1, LGALS4, BCL2L1, LGALS3, LGALS8, ATP1A1

Column: 41598_2024_61926_MOESM1_ESM.pdf-57-Unnamed_5
Genes (11): GSK3B, ABCG2, GLO1, MMP9, CA4, CYP1B1, AHR, MAOA, PTPRS, CA12, MMP2

Column: 41598_2024_61926_MOESM1_ESM.pdf-57-1
Genes (14): F7, TRPV3, CTSS, MAPK14, ACACB, CCR1, AVPR1A, MLYCD, NTRK1, CHRM3, PSMB5, CTSK, UTS2R, PDE10A

Column: 41598_2024_61926_MOESM1_ESM.pdf-57-Unnamed_6
Genes (14): PPARA, FFAR1, FOLH1, CYP26B1, FABP5, FABP3, PTGES, FAAH, PTGS1, PPARG, CNR1, FABP1, FABP4, SCD

Column: 41598_2024_61926_MOESM1_ESM.pdf-57-Unnamed_7
Genes (12): BCL2A1, DYRK3, CLK4, P2RX3, GAK, TACR3, CLK2, ABCB11, MKNK2, HRH2, HTR2B, DYRK1A

Column: 41598_2024_61926_MOESM1_ESM.pdf-57-Unnamed_8
Genes (12): NR3C2, TNNI3K, GRK5, GRK3, QTRT1, PORCN, CASP2, CASP9, ROCK2, CYP11B1, DRD1, ASAH1

Column: 41598_2024_61926_MOESM1_ESM.pdf-58-Unnamed_0
Genes (19): GLRA1, CYP2C19, HSD11B1, NOS2, NR3C1, PTGER2, DHCR7, SQLE, VDR, PTGER1, PPARD, CES2, G6PD, NR1I3, GCGR, NR1H2, CDC25A, TBXAS1, PTPN6

Column: 41598_2024_61926_MOESM1_ESM.pdf-58-Unnamed_1
Genes (19): TYMS, HCK, MIF, EPHB4, PIM3, CA14, BRAF, ADCY5, MMP8, TBK1, ABCB1, PIM2, IMPDH1, GUSB, PI4KB, PRKDC, IMPDH2, CXCR1, ADAM17

Column: 41598_2024_61926_MOESM1_ESM.pdf-58-Unnamed_2
Genes (18): EPHX2, ADRA1D, PFKFB3, ADRA1B, TOP1, AMY1A, CTSB, PTGS2, ADRA1A, CFTR, OPRK1, MAPT, TERT, HTR2A, CCR5, OPRM1, SLC6A3, GRK6

Column: 41598_2024_61926_MOESM1_ESM.pdf-58-Unnamed_3
Genes (18): HRH4, HTR2C, CTSE, ADRA2C, CACNA2D1, PDE8B, ADRB2, ADRA2B, PLAT, RPS6KB1, PLAU, ADRA2A, MDM2, BRD4, MCHR1, ADRB1, GSK3A, BACE2

Column: 41598_2024_61926_MOESM1_ESM.pdf-58-Unnamed_4
Genes (18): IRAK4, F2R, HTR1A, HDAC6, HSP90B1, PDE6A, MAPK9, NFKB1, PRF1, TRPV4, TRAP1, ALPL, CSNK2A2, SIRT2, MAPK8, AGPAT2, HDAC1, CA5B

Column: 41598_2024_61926_MOESM1_ESM.pdf-58-Unnamed_5
Genes (19): INSR, RPS6KA2, MAP3K20, MDM4, TGFBR1, TGFBR2, GRM1, HPGDS, LSS, CXCR2, NR1I2, TBXA2R, MAPK11, F9, IL6ST, MTNR1B, CCKAR, MTNR1A, TK1

Column: 41598_2024_61926_MOESM1_ESM.pdf-58-Unnamed_6
Genes (18): ESRRA, TRPM8, DYRK1B, CES1, ESRRB, HDAC2, ROCK1, ALOX15, CLK1, GRM4, RET, RPS6KA1, MAPK1, DAO, RPS6KA3, EZR, ERN1, CSNK1G1

Column: 41598_2024_61926_MOESM1_ESM.pdf-58-CCNB2
Genes (19): TNKS, EGFR, MPG, ARG1, AKR1B10, DRD4, AURKB, PIM1, PIK3R1, F2, TNKS2, GPR35, DAPK1, CSNK2A1, CDK6, AVPR2, SLC22A12, IGF1R, MPO

Column: 41598_2024_61926_MOESM1_ESM.pdf-58-Unnamed_7
Genes (19): CRHR1, L3MBTL1, CYP11B2, MAPK10, PRKCQ, PDE9A, AURKA, PDE4D, JAK2, L3MBTL3, GPBAR1, PARP3, JAK1, CECR2, CHRM1, BAZ2A, CREBBP, PDE4C, BAZ2B

Column: 41598_2024_61926_MOESM1_ESM.pdf-58-Unnamed_8
Genes (19): RXRB, ENPP2, RARA, GRM2, PLA2G4A, RARB, RXRA, PRKCH, RARG, CYP26A1, LTB4R, PTGES2, PTPN11, PTGER4, RXRG, FABP2, NR0B2, PTGDR2, PTGIR

Column: 41598_2024_61926_MOESM1_ESM.pdf-58-Unnamed_9
Genes (14): LIPE, IDH1, NR1H4, CTRB1, PPP1CA, GPR55, TAAR1, METAP1, TSPO, OXTR, FLT1, NPY5R, QPCT, VCP

Column: 41598_2024_61926_MOESM1_ESM.pdf-58-Unnamed_10
Genes (19): PTK2B, SLC9A1, PPIA, MMP1, PPM1B, ALDH2, FCER2, GRIA1, TTK, PPP1CC, CSNK1D, CHUK, PPP2CA, CSNK1A1, PPP2R5A, CDC7, S1PR5, ADK, S1PR4

Column: 41598_2024_61926_MOESM1_ESM.pdf-59-HSD11B2
Genes (10): POLB, CYP51A1, UGT2B7, PTPN2, KCNK2, CDC25B, DRD2, PRKCD, SHH, FDFT1

Column: 41598_2024_61926_MOESM1_ESM.pdf-59-MAP3K8
Genes (10): TYR, FLT3, HDAC5, XDH, HDAC7, SRC, COMT, ADORA2B, NOX4, AKR1B1

Column: 41598_2024_61926_MOESM1_ESM.pdf-59-OPRD1
Genes (10): DPP4, CCR3, CAPN1, TACR1, DRD3, P2RX7, MC4R, PRCP, EP300, THRB

Column: 41598_2024_61926_MOESM1_ESM.pdf-59-ADRB3
Genes (10): ATAD2, PRKCE, MAP3K12, ELANE, PRKCA, HTR6, HTR1D, PRKCG, PRKCB, SCN9A

Column: 41598_2024_61926_MOESM1_ESM.pdf-59-PGK1
Genes (10): ADORA3, LIMK2, SLC5A2, SGK1, RASGRP3, NR4A2, SMO, HDAC3, UPP1, SLC5A1

Column: 41598_2024_61926_MOESM1_ESM.pdf-59-GRIN2A_GRIN1
Genes (9): PDE3A, SLC10A2, PDE3B, ACKR3, PGGT1B, CASP3, GRIA2, CCR2, PIK3C3

Column: 41598_2024_61926_MOESM1_ESM.pdf-59-TTR
Genes (10): ALPG, KDR, GRK2, HDAC4, CHEK1, DGAT1, ALOX12, CHEK2, PLAA, WEE1

Column: 41598_2024_61926_MOESM1_ESM.pdf-59-PYGL
Genes (10): PKN1, MMP3, CA6, CA9, PTK2, CA1, CA3, MMP13, MET, PLK1

Column: 41598_2024_61926_MOESM1_ESM.pdf-59-PARP4
Genes (9): PLA2G2A, H1-0, SLC6A9, PDE2A, PDE5A, NTRK2, YES1, CALCRL, CHRM4

Column: 41598_2024_61926_MOESM1_ESM.pdf-59-FFAR4
Genes (10): OXER1, RBP4, GYS1, PDE4A, TRPA1, ALOX5AP, DAGLA, GCG, SLC16A1, DAGLB

Column: 41598_2024_61926_MOESM1_ESM.pdf-59-GABRB3_GABRA4_GABRG2
Genes (9): HCRTR2, DYRK2, EPHX1, RORB, HRH1, PDGFRB, PDE7A, HCRTR1, P2RY1

Column: 41598_2024_61926_MOESM1_ESM.pdf-59-SF3B3
Genes (10): NEK1, DUSP3, EIF4A1, PARP2, HTR7, GABRA5, TRHR, GBA2, DRD5, AGTR2

Column: 41598_2024_61926_MOESM1_ESM.pdf-60-EGFR; 41598_2024_61926_MOESM1_ESM.pdf-60-EGFR_1
Genes (32): ELOVL6, CTNNB1, SERPINC1, MYC, CCL2, CD4, NR3C2, MAPK3, ALB, FOS, IL1B, NPPB, ICAM1, HIF1A, GAPDH, NPPA, EGF, INS, MMP9, IGF1, PPARG, ACACA, ACTB, IFNG, DLAT, XDH, TLR4, ALDH6A1, PPAT, TNF, NFKB1, SELE

Column: 41598_2024_61926_MOESM1_ESM.pdf-61-AGT; 41598_2024_61926_MOESM1_ESM.pdf-61-AGT_1
Genes (32): PTGS2, SIRT1, SMAD4, PFKM, NFKBIA, CSF3, LEP, HDAC1, CAV1, MEP1A, PTEN, HSPA8, IL1A, ACTA2, TNNI3, CRP, DDX5, GRB2, TNNT2, CCND1, VCAM1, FGF2, CAPZB, APP, HMGCS2, CKM, PCK1, ITGB1, ACOT2, CDH1, HSPA5, JAK2

Column: 41598_2024_61926_MOESM1_ESM.pdf-62-KDR; 41598_2024_61926_MOESM1_ESM.pdf-62-KDR_1
Genes (32): CCL3, POMC, NOS3, MAPK14, SMAD2, NFE2L2, ADIPOQ, H2BC7, EZH2, SOD1, GSK3B, CXCL10, TNFRSF1A, SERPINE1, VWF, HMOX1, SQSTM1, VCP, CCN2, CALR, PPARGC1A, EDN1, RHOC, CDH2, CD36, SHC1, MDM2, STAT5A, MAPK8, HSPA9, CSF2, REN

Column: 41598_2024_61926_MOESM1_ESM.pdf-63-YWHAZ; 41598_2024_61926_MOESM1_ESM.pdf-63-YWHAZ_1
Genes (32): H4C15, KITLG, TUBA1C, ENO1, GDF2, KAT8, SOCS3, NTRK1, CYBB, ADRB3, CCR5, PPP2CA, BMPR2, IRF1, BMPR1B, SMAD9, ARRB1, VCL, AGTR1, RBP4, ACVRL1, CIDEA, ITGB3, UBA52, SMAD1, H2BC6, ACE2, ACE, CDK1, CDH13, UCP1, BTRC

Column: 41598_2024_61926_MOESM1_ESM.pdf-64-SYK; 41598_2024_61926_MOESM1_ESM.pdf-64-SYK_1
Genes (32): MAS1, EDNRB, NPM1, HDAC4, EDNRA, YWHAB, AVP, CAV3, ACTG1, SOD2, HGF, RLN3, RXFP3, AVPR2, CAMK2D, TFRC, CFD, NOX4, ADRB1, LGALS3, ADRA2C, AK1, GNA12, CS, HMGB1, ARHGDIB, GCG, EZR, LRRK2, MSN, PGM1, HTR2B

Column: 41598_2024_61926_MOESM1_ESM.pdf-65-CD9; 41598_2024_61926_MOESM1_ESM.pdf-65-CD9_1
Genes (32): PTH, GPX4, CRK, UBE2I, PON1, PDPK1, NR4A1, DPP4, SELP, MAP3K8, VIM, ELAVL1, ENG, PDIA3, PIK3CG, SPARC, RETN, NOS2, F3, RAC1, ADRB2, CALM1, GHRL, CANX, KLF4, HSPB1, CCT3, FASN, TLN1, YWHAE, ZEB1, DCN

Column: 41598_2024_61926_MOESM1_ESM.pdf-66-PDHB; 41598_2024_61926_MOESM1_ESM.pdf-66-PDHB_1
Genes (32): APCS, HSD17B10, SLC8A1, ATP2A1, BAG3, TUBA1A, KSR1, NEDD4, NRIP1, APLP2, ACTA1, RYR2, GRK2, CRYAB, APOC1, NRG1, AREG, PTH1R, UBQLN1, ISG15, HSPA2, HSPA1A, HSPD1, ATP1A3, NUCLEOLIN, HK1, BHLHE40, ATP1A1, CCR10, BAG6, SGTA, YWHAQ

Column: 41598_2024_61926_MOESM1_ESM.pdf-67-BMP1; 41598_2024_61926_MOESM1_ESM.pdf-67-BMP1_1
Genes (32): GSTP1, CAT, C1QB, FBXO2, SOD3, SLC9A1, TXNRD1, CCT8, CD38, FBXO6, NOS1, CX3CL1, PTX3, PEX5, CD81, BNIP3L, TAP1, KCNK3, ATP2A2, HLA-E, DLG1, CUL3, P4HB, HIVEP2, SNAP23, RAB7A, PPP1CA, TOMM20, C1QA, KCNA5, PPIB, GABARAPL1

Column: 41598_2024_61926_MOESM1_ESM.pdf-68-PRKCE; 41598_2024_61926_MOESM1_ESM.pdf-68-PRKCE_1
Genes (32): FABP5, GNB2, IFNGR1, RPL17, ACLY, ELN, CDC5L, CXCL2, OPTN, E2F4, LSM3, ENSA, CCL4, OLR1, CDC20, IGFBP7, XPO1, GSN, H2BC4, PCNA, SNW1, SCNM1, CTTNBP2, PLAT, SRPK2, CCND2, MAPRE1, IGFBP3, NOP56, NOX1, BMAL1, LGALS9

Column: 41598_2024_61926_MOESM1_ESM.pdf-69-EIF2AK3; 41598_2024_61926_MOESM1_ESM.pdf-69-EIF2AK3_1
Genes (32): DUSP6, COX5B, PSMB1, RSAD2, IL6ST, ALDOA, TLE4, PTGS1, CUL7, MX1, DUSP1, DNMT3L, CIRBP, PDK4, PRL, CIAO1, CPT1B, COL18A1, GK, DNM1L, CKB, FHL2, PAPPA, PDHA1, CSF3R, IL10RB, ZFP36, IL22RA1, UQCRFS1, VCAN, SIAH1, SOX17

Column: 41598_2024_61926_MOESM1_ESM.pdf-70-GHR; 41598_2024_61926_MOESM1_ESM.pdf-70-GHR_1
Genes (32): MSTN, HK2, MC4R, GCH1, GSTA1, LMNA, GSTM2, EGR2, GCLC, GSTM1, TRIM25, JUNB, EIF2A, RAB5A, GBP2, NPR1, EIF2AK4, CEBPD, G3BP1, F2RL1, RHOU, HADHA, GDF15, MIDEAS, PRDX6, FGF1, FBLN5, NFATC1, SPR, GSTM3, GSTM4, GATM

Column: 41598_2024_61926_MOESM1_ESM.pdf-71-PTPRA; 41598_2024_61926_MOESM1_ESM.pdf-71-PTPRA_1
Genes (32): PPP3R1, TPM4, PYGB, PPM1B, PEBP1, KCNJ8, PLA2G2A, TMED2, RALBP1, ID1, GYG1, NXF1, TMPO, PTGIR, UCN2, IFNL3, PFKFB3, PSMB5, HDAC5, MVP, ID3, MAP2K7, NKIRAS1, RAB1B, UBQLN4, RAB7B, RXRG, PDE4DIP, PPP1R1A, PDLIM5, PAK2, YWHAG

Column: 41598_2024_61926_MOESM1_ESM.pdf-72-RGCC; 41598_2024_61926_MOESM1_ESM.pdf-72-RGCC_1
Genes (7): TMEM216, TMEM17, TUBB1, TCTN2, TLE5, TNS2, RXFP4

Column: 41598_2024_61926_MOESM1_ESM.pdf-73-displayName
Genes (15): ACTB, PPM1B, HSPA8, ITGB1, TUBA1A, CCND1, PDHA1, RAC1, GRK2, ADRB2, NUCLEOLIN, ENO1, HDAC1, PPARG, HSPB1

Column: 41598_2024_61926_MOESM1_ESM.pdf-74-PFKM
Genes (32): PPP2CA, GSK3B, VCAM1, ELAVL1, HDAC5, APP, MAPK14, AGT, HSPA9, ATP1A1, CRK, TNFRSF1A, MSN, HSPD1, TRIM25, CANX, F2RL1, SMAD4, ALDOA, TUBA1C, LDHB, CAV1, SOD1, SIRT1, AGTR1, VIM, RAB5A, VCL, MAPRE1, HSPA1A, ICAM1, ALB

Column: 41598_2024_61926_MOESM1_ESM.pdf-75-TP53
Genes (32): HIF1A, PDIA3, DLAT, P4HB, PEBP1, SMAD1, GAPDH, TNF, LRRK2, TPM4, JAK2, BMPR1B, DNM1L, AKT1, YWHAZ, GSN, CALR, ZFP36, PSMB1, ACLY, HDAC4, ITGB3, BHLHE40, GNA12, PRKAR2B, CAT, YWHAQ, TLR4, STAT5A, MYC, KCNA5, ACTG1

Column: 41598_2024_61926_MOESM1_ESM.pdf-76-PCK1
Genes (32): NFKBIA, PDE4DIP, TFRC, CD4, PDPK1, NOS2, PPP1CA, TMEM17, VAPA, SLC9A1, SHC1, PLA2G2A, RAB1B, RTN1, YWHAB, PAK2, RALBP1, IGFBP3, HSPA2, CTNNB1, BMPR2, EZR, VCAN, RPL17, TLE4, NR4A1, PPARGC1A, EGFR, IFNGR1, HK2, HADHA, HMGB1

Column: 41598_2024_61926_MOESM1_ESM.pdf-77-YWHAG
Genes (32): STAT3, ACACA, ARRB1, NEDD4, CCT3, FBXO2, FASN, SRPK2, FHL2, POMC, TCTN2, SIAH1, PTEN, LGALS9, HSPA5, MVP, SMAD9, NFE2L2, NPM1, SGTA, BMAL1, CAMK2D, ACTA1, KDR, NOS3, PDLIM5, ISG15, CDC5L, CCND2, NFATC1, FBXO6, SQSTM1

Column: 41598_2024_61926_MOESM1_ESM.pdf-78-DDX5
Genes (20): VCP, TNS2, CUL3, ACE, ENG, PPIB, BAG6, PTGIR, RXFP3, CXCL2, CCR10, SYK, H2BC7, AKT1, MIDEAS, SLC25A11, GSTM3, NFKB1, CCT8, CCN2
